Paper: PMC9314211
Source: Rummagene, which extracts columns of genes from supplementary tables. Genes are given as human symbols even where the study used another organism, and not in the table's order.

Column: kjod-52-4-249.nxml--Zendura_FLX
Caption: aligners differed significantly at HP. At all other landmarks, no significant differences were found (**Table 2**)  Levels of statistical significance from permutation t-tests comparing aligner fit at specific anatomical landmarks and the overall discrepancies (RMS)MIPGMLFACCMPBPGZHPMCRMS
Genes (6): FANCC, HP, JUP, MITF, PPP1CB, THPO
